Paper: PMC12345265
Source: Rummagene, which extracts columns of genes from supplementary tables. Genes are given as human symbols even where the study used another organism, and not in the table's order.

Column: mbio.00731-25-s0001.docx-2-Target
Genes (22): IRF1 CXCL1 STAT1 CCL5 IRF2 IRF3 TLR2 RIGI CD19 IRF7 TLR7 TLR9 GATA3 TLR3 STAT2 IL10 CCL2 IL6 EIF2AK2 CXCL10 SMOC1 GAPDH
